Gene lists read by software from the paper's tables and supplementary files (Rummagene). Names were converted to human gene symbols, whatever the organism studied; row order is not kept.

Genes (6): GABBR1 ESR1 MOG UBD ZFP57 HLA-F
Column: fpsyt-07-00035.nxml--Gene

Paper: PMC4796012
